Source: Rummagene, which extracts columns of genes from supplementary tables. Genes are given as human symbols even where the study used another organism, and not in the table's order.

Genes (8): ANPEP GAPDH GLRX NPC2 RPL27A RPL8 RPS18 RPS5
Column: insects-12-00036.nxml--Gene; insects-12-00036.nxml--Unnamed_0
Caption: which had the second to third lowest variability in both statistical analyses (Figure 2A, **Table 3**)  Statistical analysis for stability of transcript abundance among different life stages of Megachile rotundataGeneRPS18RPL8GAPDHRPS5GRXRPL27ATarRNAACTAPNPMIIMNPC2Cr-PII

Paper: PMC7825039
